Paper: PMC6977754
Gene lists read by software from the paper's tables and supplementary files (Rummagene). Names were converted to human gene symbols, whatever the organism studied; row order is not kept.

Column: pone.0228000.s003.doc-0-Gene
Caption: been reported [14]. MAFs of CYP genes in all the super-populations are listed in **S2 Table**  MAFs of CYP genes in the super-populations.(DOC)  Click here for additional data file
Genes (8): CYP2A6 CYP2B6 CYP2C19 CYP2C8 CYP2C9 CYP2D6 CYP3A4 CYP3A5
